Source: Rummagene, which extracts columns of genes from supplementary tables. Genes are given as human symbols even where the study used another organism, and not in the table's order.

Genes (16): BANP, DNAJC6, FANCD2, GJA1, GTF2I, HEATR5B, MDC1, METTL2B, MYLK, PIAS1, S100PBP, SAP30BP, TMEM255A, TRRAP, TTC27, WWOX
Column: mmc2.docx-0-Gene
Caption: Supplementary data 2Table S2. Splicing mutations in cell line U251 predicted by Shannon pipeline

Genes (6): APIP, DYRK4, NUBPL, PEPD, RARS2, ZNF621
Column: mmc2.docx-1-Gene
Caption: Supplementary data 2Table S2. Splicing mutations in cell line U251 predicted by Shannon pipeline

Genes (13): AREL1, CYP20A1, DDX50, NCAPH2, PIBF1, POLRMT, PPARG, PWP2, SCRIB, SFXN5, SUZ12, TUBGCP2, ZMYM2
Column: mmc2.docx-2-Gene
Caption: Supplementary data 2Table S2. Splicing mutations in cell line U251 predicted by Shannon pipeline

Paper: PMC4357664
